Paper: PMC8487552
Source: Rummagene, which extracts columns of genes from supplementary tables. Genes are given as human symbols even where the study used another organism, and not in the table's order.

Column: 12967_2021_3075_MOESM4_ESM.xlsx-Appendix_Table_S4-Appendix_Table_S4_miRNAs_with_the_potential_to_bind_to_has_circ_0005092_and_hsa_circ_0002647
Caption: (2) without preoperative radiotherapy or chemotherapy; (3) without a history of other cancers; and (**4**)  Additional file 4:Table S1. Clinical characteristic of gastric cancer patients involved in this study. Table S2. The divergent primers of 12 candidate circRNAs for qRT-PCR. Table S3. The primers of host genes of hsa_circ_0005092 and hsa_circ_0002647. Table S4. miRNAs with the potential to bind to has_circ_0005092 and hsa_circ_0002647
Genes (25): ADSS2 DACH1 DNAL1 EZH2 FHIT FXR1 GPC5 HIF1A HSPA4L IGF1R KRAS LMLN MARCHF5 NR4A2 PHF1 PPM1D PTEN RAB11B SIRT1 SLC4A2 SMAD7 TCF7L2 TMSB4X TNFRSF21 ZNF268

Column: 12967_2021_3075_MOESM4_ESM.xlsx-Appendix_Table_S4-Unnamed_1
Genes (24): ABHD2 ANP32E ARMC10 ARSL BCL2L11 CACNG7 DSE EOGT HMGN2 MCTS1 NR2C2 PPIL1 PRDX3 PRR11 RAB10 RYBP SMU1 SREK1 TOMM20 TRMT5 UBXN2A ZDHHC5 ZFHX4 ZNF100

Column: 12967_2021_3075_MOESM4_ESM.xlsx-Appendix_Table_S4-Unnamed_2
Genes (15): CAPRIN2 CDK4 CEP350 COIL CREBZF HLA-DOB LGALS3BP MIEF1 MRO PON1 PSMA2 PTMA QSER1 TFPI2 ZNF35

Column: 12967_2021_3075_MOESM4_ESM.xlsx-Appendix_Table_S4-Unnamed_3
Genes (21): ALDH9A1 CBY3 CDKAL1 DCK DHODH DNAJC28 GNL1 H3-3B H3-5 HMGN2 MED16 MOAP1 NARS1 PGAM5 SLC16A1 SLC25A45 SNTN UGT2B10 ZNF460 ZNF665 ZNF674

Column: 12967_2021_3075_MOESM4_ESM.xlsx-Appendix_Table_S4-Unnamed_4
Genes (30): ATAD5 ATP5MC3 CCDC38 CTNND1 DIDO1 FGB FLCN G6PC2 GNAL GSK3B GUCD1 HNRNPR MTF2 NR2F2 NUFIP2 PDE12 PPP3R1 PRNP PRPF8 RAB5IF RNF38 RPS24 SECISBP2L TNRC6A UBE2D1 UQCRFS1 YWHAE ZFHX4 ZMAT3 ZNF207

Column: 12967_2021_3075_MOESM4_ESM.xlsx-Appendix_Table_S4-Unnamed_5
Genes (84): ABHD17C ADGRL1 AKIRIN1 ALG9 ANKRD40 AP1G1 AP3B2 APPBP2 ARL5B ARL6IP1 BMAL1 BTG3 BUB3 CAPN15 CCND1 CD274 CELF1 CHEK2 CRY2 CSRP2 CTNND1 CYP1B1 DCAF7 DDT DR1 EFHD2 FAM217B FHL2 FNDC3A GNG13 GSE1 GTF2IRD2 H2AC18 H2AC19 HMGN1 HOXA10 HOXC11 HS6ST3 IGDCC4 ITSN2 KHSRP KLHDC3 KRTAP13-2 LIN54 LONRF1 MAP1B MAPK1 MIER3 NAA20 NECAP1 NLRP2 NOLC1 NRAS NRBP1 NUDT21 OSBPL10 OTUD4 PEG10 PIGO PLAGL2 PPIC PPIF PSPC1 RAB14 RREB1 SETD1B SLC16A1 SPATA13 TMBIM6 TMEM254 TNPO1 TNRC6B TRUB2 UBE2D1 UGCG USP25 USP46 WNT9B YIPF4 ZBTB38 ZFHX3 ZFP36 ZNF460 ZNF800

Column: 12967_2021_3075_MOESM4_ESM.xlsx-Appendix_Table_S4-Unnamed_6
Genes (279): ACSM2B ACVR2B ADAT2 AMD1 AMER1 AMOTL1 ANG ANO8 APBA1 APOL6 ARHGAP35 ARHGEF9 ARPP19 ARRB1 ASB11 ASH1L ATMIN B3GALT5 BDH1 BMPR1A BNC2 BRCC3 BRI3BP BRWD3 BTBD19 BTBD9 BUB1 C12orf60 CABP4 CALML4 CAMK2N1 CAMK4 CARNS1 CCDC32 CCND1 CD28 CD40LG CD93 CDH12 CDH6 CDIN1 CDK15 CDKL1 CDKN1A CDON CHAF1B CHORDC1 CHRDL1 CHST11 CLIC6 CNGA4 CNTF CNTNAP5 CPPED1 CREB3L2 CREBRF CSRNP3 CTSE CYLC2 CYP4F11 CYP4V2 CYP7B1 DBT DCAKD DDHD1 DDX52 DIPK1C DNAJC15 DNAJC6 DOK6 DPYSL5 DRC5 DRC8 E2F8 EHD3 EIF2AK2 EN2 EP300 EPHA5 ESCO2 FAM117B FAM163A FAM177A1 FAM199X FAXC FGF14 FHL2 FOXN3 GABRB2 GFRA1 GIMAP1 GLI2 GLP1R GLRA2 GLYR1 GRK3 GTF2H1 GXYLT2 HHIP HPS3 HS6ST3 IFFO2 IGF1 IGLON5 IL1RAPL1 INSIG2 INVS ITGA11 JAKMIP2 KAT6A KATNAL1 KCNIP3 KCNJ6 KCNK12 KCNQ3 KCNQ5 KIAA1549L KIF1B LATS2 LCOR LHFPL5 LHFPL6 LMBR1 LONRF1 LPP LRRC40 LRRTM2 LRTM2 LYRM7 MAP2 MAP7D1 MAPK10 MARCHF4 MATCAP1 MBNL3 MCM8 MGRN1 MITF MPEG1 MRPS23 MXD1 MYBL1 MYCBP MYO1F MYO5A NAV1 NCDN NDFIP2 NEXMIF NHSL2 NIN NKAPL NLGN3 NLGN4X NLK NMNAT2 NR2E1 NRXN1 NT5DC1 OCIAD2 OLR1 ONECUT3 OSBPL9 P3H2 PAG1 PALM2AKAP2 PAPSS2 PAX5 PCDH10 PCDH11Y PHF7 PLAAT3 PLAG1 PLEC PLEKHA6 PLSCR1 PLXDC2 POPDC1 PORCN PPID PPP1R16B PPP2R1B PPY PRKCB PTCHD1 PYGO1 RAB3C RAD21 RALGAPB RBBP9 REEP5 RGS4 RGS5 ROCK2 RPH3A RPSA2 RTN4RL1 RUNX1T1 SACK1C SAMD9L SATB1 SBK1 SCD SDK2 SEC23IP SEPTIN6 SERTM1 SH3TC2 SIGMAR1 SIM1 SLC2A12 SLC31A1 SLC35E3 SLC43A3 SLC71A2 SLC7A11 SLC7A2 SLC7A5 SLC9A1 SLCO4C1 SLITRK3 SMCR8 SNAP29 SNX2 SON SOX5 SPATA6 SPN SPRY4 SRD5A3 SRGAP2 SSPN SSX2 SSX2B SSX5 STN1 STOX2 STXBP6 SV2B SYNPO TACR3 TBC1D16 TGFBR2 THRA THSD7A TIPRL TMEM106B TMEM130 TNR TNS4 TOB2 TRAF3 TRARG1 TREML2 TRIM13 TRIM2 TSC22D2 TTLL7 UBLCP1 UBN2 UGT2B4 USF3 VAMP4 VSNL1 WNT4 XRCC1 XRCC3 YWHAZ ZBTB20 ZDHHC15 ZEB1 ZNF134 ZNF264 ZNF382 ZNF529 ZNF551 ZNF860 ZRANB1 ZSWIM1

Column: 12967_2021_3075_MOESM4_ESM.xlsx-Appendix_Table_S4-Unnamed_7
Genes (39): ABCB1 ABCC6 ABCF2 ACTB ARL5B ASXL2 C1R CCND1 CD9 CLU DDX53 EPHB3 FAM216B GDE1 HLA-C HSPA1B MACF1 MAZ MED18 METTL27 NOB1 PBX2 PCGF3 PHF8 PKM POFUT1 RBM20 SLC47A1 SMO SORCS2 SPTLC1 SYNRG THRAP3 UBE4A ULBP3 USH1G ZNF394 ZNF746 ZNF772

Column: 12967_2021_3075_MOESM4_ESM.xlsx-Appendix_Table_S4-Unnamed_8
Genes (11): C9orf40 H1-0 HLA-B HRK HSP90AB1 IFNGR2 MYO1F PHB2 PYCR3 RASSF4 SMCR8

Column: 12967_2021_3075_MOESM4_ESM.xlsx-Appendix_Table_S4-Unnamed_9
Genes (17): ARHGDIA CLSTN1 ENTPD5 NDUFA12 NRBP1 ORMDL3 PHF8 PPP1R9B RBFOX2 RUNX3 SLC47A1 STMN3 TOR2A UBE4A USH1G WWP2 ZNF251

Column: 12967_2021_3075_MOESM4_ESM.xlsx-Appendix_Table_S4-Unnamed_10
Genes (18): CASZ1 FBLIM1 HBP1 HMGA2 MGMT MON1B PHLDA3 RAD21 S100A11 SFMBT2 SMG1 TLE3 TNPO1 UCK2 WDR45B YWHAH ZNF460 ZNF529

Column: 12967_2021_3075_MOESM4_ESM.xlsx-Appendix_Table_S4-Unnamed_11
Genes (19): CANX CDKN1A CKAP4 CRK DCK DSE DST EAF1 FOXM1 FOXO1 GARRE1 HSP90AB1 IFNGR2 KCTD15 MAP3K8 MGMT NUCKS1 SPATA6 USP46

Column: 12967_2021_Article_3075.nxml--Gene_name
Caption: included in the preliminary screening (Fig. 2a). Considering the contingency of RNA sequencing samples, **1**  The information of 12 candidate circRNAsRNF138IPO7PHC3EHMT1CCDC134FTOFAF1CLEC2DASPHD1PPWD1CEP350TCONS_l2_00023557
Genes (11): ASPHD1 CCDC134 CEP350 CLEC2D EHMT1 FAF1 FTO IPO7 PHC3 PPWD1 RNF138
